Gene lists read by software from the paper's tables and supplementary files (Rummagene). Names were converted to human gene symbols, whatever the organism studied; row order is not kept.

Genes (9): RAC2 DUOXA1 RAC1 POLDIP2 DUOXA2 NOXA1 CYBA NOXO1 NCF1
Column: v1.xml-Table_3-Unnamed_0

Paper: PMC3361719
